Gene lists read by software from the paper's tables and supplementary files (Rummagene). Names were converted to human gene symbols, whatever the organism studied; row order is not kept.

Genes (50): AKAP11, ASH1L, BLTP1, BRWD1, BTBD8, CCDC186, CEP350, CHD9, COG6, CUL5, DMXL1, DPP8, EEA1, EFR3A, EPS15, ERBIN, FBXO3, HCFC2, HECTD1, HIPK3, LMBRD2, LNPK, MAN1A2, MIGA1, MKLN1, MON2, MYO9A, NAPG, PCMTD1, PJA2, PPM1A, RALGAPA1, RB1CC1, RUFY2, SCAMP1, SECISBP2L, SNX13, TMEM106B, TMF1, TOGARAM1, TRIM23, TRIP11, UBR3, USP33, USP47, VPS50, ZBTB41, ZHX1, ZNF148, ZYG11B
Column: 41467_2023_44343_MOESM3_ESM.xlsx-Table_S4-Unnamed_1
Caption: variants in five genes which significantly associated with extreme longevity upon DR (Supplementary Data **2**)  Supplementary Data

Genes (858): AAGAB, AAR2, ABCD3, ABCE1, ABHD2, ABI1, ABRAXAS2, ABT1, ACAA2, ACAT1, ACBD7, ACO1, ACOX1, ACSL4, ACTR10, ACTR1A, ACTR2, ADAM17, ADGRG2, ADO, ADRB3, ADSL, ADSS2, AFG3L2, AGGF1, AGPAT3, AIMP2, AKIRIN1, AKTIP, ALAS1, ALPK3, AMD1, AMOTL1, ANAPC15, ANKRD13A, ANKRD52, AP5B1, AP5M1, APC, APEX1, API5, APOOL, APPL1, AREL1, ARF3, ARF5, ARFGEF1, ARHGAP35, ARL8B, ARMC8, ARPC2, ARPC3, ARPP19, ASB1, ASB12, ASB8, ASH2L, ATMIN, ATP11A, ATP2A2, ATP5F1A, ATP5F1B, ATP5F1C, ATP5MC3, ATP5PB, ATP5PF, ATP6V1A, ATP6V1B2, ATP6V1E1, ATP9A, ATPAF1, ATXN1L, ATXN7L3, ATXN7L3B, BCCIP, BECN1, BICD2, BLCAP, BLTP3A, BLTP3B, BPNT2, BRF2, BTBD10, BTBD3, BTBD9, BTF3L4, BUD31, BZW2, C12orf43, C18orf21, C1D, C1QBP, C1orf52, C22orf23, C5orf22, C6orf47, C6orf62, C6orf89, CAB39, CACNA1E, CALM1, CALM2, CALN1, CAMSAP1, CAP1, CAPZA2, CBL, CBLL1, CBX3, CBX6, CCDC43, CCNJ, CCNY, CCNYL1, CCPG1, CCT2, CCZ1, CD99L2, CDC123, CDC23, CDC40, CDC42, CDH12, CDK5R1, CDK7, CDV3, CELF5, CENPN, CERT1, CHAMP1, CHCHD7, CHMP1B, CHMP2B, CHMP3, CHMP4B, CHP1, CHPF2, CHRM4, CHUK, CIAPIN1, CISD1, CLDN19, CLIP1, CLP1, CLPX, CLTC, CLUH, CMTM4, CMTM6, CNOT11, COA7, COP1, COPB2, COPS3, COPS4, COPS5, COPS7A, COX10, COX5A, COX7A2, COXFA4, CPT2, CRLS1, CS, CSF2, CSNK1G1, CSNK2A1, CSPG5, CTNNB1, CTR9, CUL2, CUL3, CYB561D1, CYB5R1, CYB5R4, CYRIB, DAZAP2, DCAF13, DCAF6, DCPH1, DCTN2, DCTN5, DCUN1D5, DDA1, DDI2, DDX1, DEFB4A, DGAT2, DHDDS, DHRS7B, DHX32, DHX33, DHX36, DIS3, DLAT, DLD, DLL3, DNAJA2, DNAJC24, DNAJC27, DNAJC5, DNTTIP2, DPH3, DPM1, DPP8, DSTYK, DTX4, DYNC1LI1, DYTN, E2F3, E2F6, EBNA1BP2, ECEL1, ECHDC1, EFNB3, EID2, EIF1AD, EIF2S1, EIF2S2, EIF3J, EIF3M, EIF4E2, EIF4E3, EIF4G2, EIF4H, EIF5, EIF5AL1, ELOA, ELOC, EMC3, EMC7, ENTPD7, ENY2, ESRRA, ETFA, ETFDH, ETV3, EXOC5, EXOC7, EXTL3, FABP3, FADD, FAM168A, FAM168B, FAM174A, FAM32A, FASTKD2, FASTKD3, FASTKD5, FBXL18, FBXL5, FBXO38, FBXO45, FBXO9, FBXW11, FBXW2, FEM1A, FEN1, FEZ2, FFAR3, FGF12, FH, FITM2, FREM3, FRG1, G3BP2, GALNT1, GCC1, GCLM, GDE1, GFM1, GFM2, GGCT, GHITM, GLRX3, GLT1D1, GMFB, GMPR2, GNG10, GNG3, GNPNAT1, GOLGA4, GOLGA7, GOSR1, GPAT3, GPATCH11, GPD1, GPN1, GPN2, GPR107, GPR22, GRB2, GRIN3A, GRSF1, GSK3B, GSKIP, GSR, GTF2A2, GTF2B, GTF2H1, GTF3C4, GTPBP4, GUCD1, GYG2, H2AZ1, HADHB, HAPSTR1, HAT1, HBS1L, HCCS, HDAC2, HIF1AN, HINT3, HMGCR, HMGCS1, HMGN4, HNRNPK, HPDL, HPS6, HSDL1, HSDL2, HSPA14, IARS2, ICMT, IDH3A, IGFBPL1, IGSF3, ILDR2, ILF2, IMPA2, INTS12, IPO7, IPPK, IREB2, JKAMP, JMJD4, KBTBD4, KCMF1, KCNG3, KCNH7, KCNK10, KCNQ3, KCTD2, KCTD20, KGD4, KIAA0232, KIAA1143, KIF1B, KIF3B, KIFBP, KLHDC10, KLHL11, KLHL18, KLHL34, KLHL7, KNCN, KPNA1, KPNA4, KPNB1, KREMEN1, KTI12, LACTB, LAMTOR1, LAMTOR3, LAPTM4B, LARP4B, LCLAT1, LDHB, LGALSL, LIPT2, LLPH, LONP2, LPGAT1, LRPPRC, LRRC4, LRRC47, LRRC59, LRRC8D, LRRFIP1, LSM1, LYPLA1, LYRM2, M6PR, MACIR, MACROH2A1, MAD2L1BP, MAIP1, MAK16, MALSU1, MAP2K4, MAPK1, MAPKAP1, MARK1, MARS2, MATCAP2, MBD4, MCAT, MCFD2, MDH1, MDH2, MED31, MED4, MED8, MEGF9, METAP2, MFN1, MFN2, MGAT2, MGAT5, MICALL1, MICU1, MIEF1, MKRN2, MLEC, MLLT11, MLX, MMADHC, MMP24, MOAP1, MOB4, MOCS3, MORF4L1, MPC2, MPHOSPH10, MPP7, MRFAP1, MRM2, MRPL15, MRPL3, MRPL35, MRPL44, MRPL46, MRPL47, MRPS10, MRPS11, MRPS18C, MRPS22, MRPS23, MRPS33, MRPS35, MSRB1, MTCH2, MTFMT, MTMR12, MTMR6, MTMR9, MTNAP1, MTNR1A, MTPN, MTREX, MTX1, MUL1, MYL12B, N4BP1, NAA20, NAA50, NACC1, NAPG, NARS1, NCKAP1, NCMAP, NDFIP1, NDRG4, NDST1, NDUFA9, NDUFAB1, NDUFAF1, NDUFB6, NDUFS1, NDUFS3, NDUFV2, NECAB1, NECTIN1, NEFH, NFU1, NIFK, NIP7, NIPA2, NKIRAS1, NKIRAS2, NLRX1, NNAT, NNT, NOA1, NOS1AP, NPLOC4, NPTN, NRAS, NRBF2, NRIP1, NRIP3, NSF, NSFL1C, NSMAF, NT5C1A, NUDT19, NUDT21, NUFIP1, NWD2, NXPH1, OPA1, OPRD1, PAFAH1B1, PAIP2, PAK5, PARL, PBDC1, PCDHAC1, PCMT1, PCP4L1, PCYT1A, PDCD10, PDCD2, PDCD6, PDHB, PDHX, PDSS1, PEX11B, PEX13, PEX19, PEX5, PGBD4, PGK1, PGM1, PGM3, PHAF1, PHAX, PIAS2, PIGP, PIK3CB, PISD, PITPNA, PITPNM3, PLAA, PLEKHB2, PLEKHD1, PLEKHG6, PLXNA4, PNO1, POLE3, POLR1F, POLR1G, POLR2B, POLR2C, POP4, PPCS, PPP1CA, PPP1R14C, PPP1R8, PPP2CA, PPP2R5C, PPP6C, PPTC7, PRDX3, PRKACA, PRKAG1, PRKAR1A, PRKAR2A, PRKCB, PSKH1, PSMA1, PSMA3, PSMA4, PSMA5, PSMA6, PSMB2, PSMB4, PSMC1, PSMC2, PSMD1, PSMD11, PSMD12, PSMD13, PSMD14, PSMD6, PSMD7, PSMD8, PSME3, PSMG1, PTGER3, PTPN3, PURB, PYROXD1, RAB10, RAB11A, RAB11FIP1, RAB18, RAB1A, RAB2A, RAB3B, RAB5A, RAD1, RAD23B, RAE1, RAF1, RAMAC, RANBP17, RANBP6, RARS1, RASSF3, RBBP4, RCAN3, REEP5, REG4, RFPL1, RGP1, RHOQ, RIC8A, RIOK2, RIPPLY3, RMDN1, RNASEH1, RNF139, RNF141, RNF150, RNF19B, RNF34, RNF4, RNF41, RNF6, RNF7, RNFT1, RPAP3, RPL7L1, RPRD1B, RPS6KA3, RPUSD2, RRAGC, RRP15, RRP36, RTCA, RTF2, RTL6, RTN2, RTN3, RTN4, SACK1H, SAR1A, SBNO1, SCN1A, SCO1, SCRN3, SDAD1, SDHB, SDHC, SEC23A, SEH1L, SEL1L, SELENOT, SEPHS2, SERBP1, SETD7, SGMS2, SGTB, SH3GLB1, SIKE1, SLC22A4, SLC25A16, SLC25A3, SLC25A44, SLC25A46, SLC38A1, SLC39A9, SLC49A4, SLC4A1AP, SLC61A1, SLC67A2, SLC6A17, SLIT1, SLK, SLMAP, SMAP1, SMCR8, SMG8, SMIM12, SMIM18, SNIP1, SNRPB2, SNX11, SNX4, SPCS3, SPPL2A, SPPL2C, SPRING1, SPRTN, SPRYD3, SPTY2D1, SRP54, SRP72, SRPK1, SRPRA, SRRD, SSBP1, SSH1, SSTR4, ST3GAL6, ST8SIA2, ST8SIA5, STARD7, STMP1, STRAP, SUB1, SUCLA2, SUCLG1, SUPT16H, SUPT4H1, SYT3, TACC2, TACO1, TADA2B, TAF13, TARS1, TATDN3, TAX1BP1, TBC1D14, TBCC, TFAM, TFB2M, TGS1, TIMM17A, TIMM21, TINF2, TIPRL, TIRAP, TM9SF2, TMED2, TMED8, TMEFF1, TMEM127, TMEM132D, TMEM164, TMEM167A, TMEM169, TMEM177, TMEM184C, TMEM252, TMEM69, TMEM70, TMPPE, TMX4, TNPO3, TOM1L2, TOMM5, TOMM70, TOR1A, TOX4, TP53I11, TRAPPC1, TRAPPC13, TRIM59, TRIM67, TRMT10C, TRMT6, TRMT61B, TRPC5, TSFM, TSG101, TSLIG3A, TSPAN16, TSPYL4, TSPYL5, TSR1, TTC1, TTC39A, TTL, TUBA1A, TUBA8, TUBB4B, TUSC2, TWF2, TWNK, TXNDC17, TXNDC9, TXNL1, UBA3, UBASH3B, UBE2A, UBE2D1, UBE2D2, UBE2G1, UBE2J1, UBE2K, UBE2N, UBE3C, UBE4A, UBLCP1, UBOX5, UBP1, UBQLN1, UBR3, UCHL3, UCHL5, UEVLD, UMPS, UNC119B, UQCRC2, UQCRFS1, USO1, USP10, USP38, USP7, USP8, USP9X, UTP11, UTP23, UTP3, VAMP7, VAPA, VAPB, VCP, VDAC3, VHL, VKORC1L1, VLDLR, VMA12, VPS25, VPS26B, VPS26C, VPS29, VPS33A, VPS35, VPS37B, VPS4B, VTA1, WDR12, WDR3, WDR77, WDR82, WSB2, XRCC5, XRN2, YIPF5, YKT6, YME1L1, YTHDF2, YWHAB, YWHAE, YWHAG, YWHAQ, YWHAZ, ZBTB18, ZBTB24, ZBTB39, ZBTB9, ZCCHC17, ZDHHC3, ZMAT2, ZNF106, ZNF200, ZNF281, ZNF35, ZNF518B, ZNF551, ZNF597, ZNF697, ZNF778, ZNG1B, ZYG11B
Column: 41467_2023_44343_MOESM3_ESM.xlsx-Table_S13-Supplementary_Data_13_Overlapping_proteins_genes
Caption: variants in five genes which significantly associated with extreme longevity upon DR (Supplementary Data **2**)  Supplementary Data

Genes (582): AAK1, ABHD10, ABI2, ABLIM2, ACAT1, ACO2, ACOT13, ACOT7, ACTN1, ACTN2, ACTR2, ACTR3B, ADD2, ADGRB1, ADGRL1, ADGRL2, ADGRL3, AFDN, AFG3L2, AGFG1, AIFM1, AK4, AKAP5, AKT3, ANK2, ANKS1B, AP1B1, AP1M1, AP1M2, AP2A2, AP2B1, AP2M1, AP3B2, AP3D1, AP3M2, AP3S1, APBA1, APBA2, APBB1, APEH, APOO, ARF5, ARG2, ARHGAP26, ARHGAP44, ARHGDIA, ARHGEF7, ARK2N, ARMCX3, ARPC1A, ARPC2, ARPC4, ARPC5L, ATAD3A, ATCAY, ATG5, ATL1, ATP1A3, ATP2A2, ATP2A3, ATP2B1, ATP2C1, ATP5F1A, ATP5F1C, ATP5F1D, ATP5ME, ATP5PD, ATP5PF, ATP5PO, ATP6V0A1, ATP6V0D1, ATP6V1A, ATP6V1B2, ATP6V1C1, ATP6V1D, ATP6V1E1, ATP6V1F, ATP6V1G1, ATP6V1G2, ATP6V1H, ATPAF1, AUH, AVL9, BAG2, BASP1, BLTP3B, BOLA3, BRI3BP, BSCL2, BSDC1, BSN, BTBD8, C1QBP, CA10, CACNA2D1, CACNB1, CACNB2, CADM1, CADPS, CALB1, CALU, CAMK2B, CAMK2D, CAMSAP3, CAP2, CAPZA2, CAPZB, CARMIL2, CASK, CASKIN1, CBARP, CCT2, CCT5, CCT6A, CCT7, CCT8, CD46, CDC37, CDH9, CDKL5, CERS6, CHCHD3, CHCHD4, CHCHD6, CHL1, CHMP7, CHORDC1, CIAPIN1, CIT, CKMT1A, CKMT2, CLINT1, CLIP1, CLPB, CLTA, CLTB, CLVS1, CNIH2, COA1, COA3, COA6, COPS4, COPS7A, CORO1A, CORO1C, COX4I1, COX5A, COX5B, COX6B1, COX7A2, COX7A2L, COX7C, CPEB3, CRYZL1, CTBP1, CTNNA2, CTTNBP2, CYCS, CYLD, DBN1, DBNL, DCLK1, DCLK2, DDHD1, DENR, DLAT, DLD, DLG1, DLG2, DLG3, DLG4, DLGAP1, DLGAP3, DLGAP4, DMXL2, DNAJA1, DNAJA2, DNAJB1, DNAJB4, DNAJC6, DNM1, DNM1L, DNM3, DUSP3, DYNC1I1, DYNC1LI1, DYNLRB2, EEA1, EEF2, EFR3B, EIF4A2, EIF4G3, ENSA, EPHA4, EPHA6, ERC1, ERC2, ERP29, ETFDH, EVL, EXOC7, FABP3, FAHD1, FAM171A2, FARSA, FLRT2, FSD1, FUNDC2, FXYD6, GABARAPL1, GABBR2, GABRA1, GABRB3, GABRG2, GAD2, GAP43, GATD1, GBA2, GDA, GDAP1, GFOD1, GFRA2, GGA3, GGCT, GGT7, GLMN, GLRA3, GLS, GLUL, GNB5, GORASP2, GPHN, GPR158, GRIA1, GRIA2, GRIA3, GRIA4, GRIK2, GRIN1, GRM3, GRPEL1, GSK3A, HAGH, HCN1, HINT2, HOMER1, HOMER2, HSDL1, HSPA4, HSPA4L, HSPA5, HSPA8, HSPA9, HSPD1, HSPE1, HSPH1, HTRA2, HYCC2, IARS2, ICA1, IGBP1, IGLON5, IMMT, IRGQ, ISCA1, ISCA2, ISCU, ITPKA, ITSN1, JAKMIP1, JPT1, KATNAL1, KCNJ4, KGD4, KIAA0513, KIAA1217, KIF21A, KIF3A, KIF3B, LANCL2, LASP1, LDHA, LETM1, LMO7, LNPK, LONP1, LRRFIP1, LYRM4, LYSMD1, LYSMD2, MADD, MAGI1, MAP1A, MAP1LC3A, MAP2, MAP2K4, MAP6, MARK1, MARK2, MCTS1, MDH2, MGLL, MICU3, MTCL3, MTFR1L, MTRES1, MYH10, MYL6B, MYO5A, NAP1L5, NAPB, NAPG, NCAN, NCEH1, NCK1, NCK2, NCKAP1, NCOA7, NDUFA10, NDUFA12, NDUFA13, NDUFA2, NDUFA3, NDUFA5, NDUFA6, NDUFA7, NDUFA9, NDUFAF2, NDUFAF4, NDUFAF5, NDUFB11, NDUFB3, NDUFB5, NDUFB6, NDUFB8, NDUFC2, NDUFS1, NDUFS3, NDUFS4, NDUFS5, NDUFS8, NDUFV1, NDUFV2, NECAB1, NECAB2, NECAP1, NECTIN3, NFS1, NFU1, NIPAL3, NIPSNAP2, NISCH, NLGN2, NLGN4X, NME1, NME8, NNT, NRXN1, NRXN2, NRXN3, NSF, NTM, NTNG1, NTRK2, OLA1, OLFM1, OLFM3, OPA1, OPCML, OSBPL8, OXR1, PAK1, PAK3, PCDH1, PCLO, PCP4L1, PCSK1, PDAP1, PDCD10, PDE4D, PDHA1, PDHB, PDHX, PEDS1-UBE2V1, PFKP, PHACTR2, PHB1, PHB2, PI4KA, PIN1, PIP5K1C, PLCB1, PLCG1, PLCL2, PLEKHA1, PLXNA1, PMPCA, PPA1, PPFIA3, PPM1A, PPM1H, PPP1R21, PPP1R7, PPP1R9A, PPP1R9B, PPP2CA, PPP2R2D, PPP2R5E, PPP3CB, PPP5C, PRDX3, PREP, PRKAR1B, PRKAR2A, PRRT3, PSMA7, PSMB6, PTPN11, PTPRS, PURA, PURG, RAB11A, RAB11FIP5, RAB14, RAB15, RAB1A, RAB24, RAB2A, RAB35, RAB39B, RAB3A, RAB3C, RAB3GAP1, RAB3GAP2, RAB4A, RAB6B, RAB7A, RABEP1, RAD23B, RAN, RANGAP1, RAP1GAP, RAPGEF2, RAPGEF4, REEP1, REEP2, RELCH, REXO2, RFK, RGS6, RGS7, RIMBP2, RIMS1, RIMS2, ROBO2, ROCK2, ROGDI, RPH3A, RTN1, RTN3, RTN4, SACM1L, SARS2, SCAI, SCAMP1, SCG2, SCYL1, SEPTIN11, SEPTIN3, SEPTIN5, SEPTIN6, SEPTIN7, SFXN1, SGIP1, SH3BGRL2, SH3GL1, SH3GL3, SH3GLB2, SHANK1, SHANK2, SHANK3, SHISA7, SHOC2, SHROOM2, SIRPA, SKAP1, SLC12A5, SLC25A11, SLC30A1, SLC30A9, SLC32A1, SLC39A6, SLC3A2, SLC6A15, SLC6A17, SLC8A1, SLITRK5, SMAP1, SMIM12, SNAP91, SNCA, SNCB, SNCG, SNPH, SNX30, SORBS1, SPG7, SPRYD4, SPTBN2, SRC, SRCIN1, SRGAP3, SSBP1, STAM, STK24, STK25, STOML2, STRN, STRN3, STX12, STXBP5, STXBP5L, SUCLA2, SUMO3, SV2A, SYAP1, SYN1, SYNGAP1, SYNGR1, SYNJ1, SYNPO, SYT1, SYT12, SYT3, SYT5, SYT7, TAC1, TAGLN3, TAX1BP1, TCP1, TDRKH, TIMM44, TIMM50, TIMM9, TMEM126A, TMEM132B, TMEM178A, TMEM65, TMX3, TOMM5, TOMM70, TPT1, TRIO, TTPAL, TUB, TUFM, TWF2, TXNL1, UBE2K, UBE2N, UBE2O, UNC5A, UQCRB, UQCRC1, UQCRC2, UQCRFS1, UQCRQ, USO1, USP14, USP7, VAPB, VPS26A, VPS26B, VPS29, WDR45, WDR47, WDR48, WDR7, ZC2HC1A, ZC3H15, ZDHHC5, ZNF365
Column: 41467_2023_44343_MOESM3_ESM.xlsx-Table_S13-Unnamed_1
Caption: variants in five genes which significantly associated with extreme longevity upon DR (Supplementary Data **2**)  Supplementary Data

Genes (83): ACAT1, ACTR2, AFG3L2, ARF5, ARPC2, ATP2A2, ATP5F1A, ATP5F1C, ATP5PF, ATP6V1A, ATP6V1B2, ATP6V1E1, ATPAF1, BLTP3B, C1QBP, CAPZA2, CCT2, CIAPIN1, CLIP1, COPS4, COPS7A, COX5A, COX7A2, DLAT, DLD, DNAJA2, DYNC1LI1, ETFDH, EXOC7, FABP3, GGCT, HSDL1, IARS2, KGD4, KIF3B, LRRFIP1, MAP2K4, MARK1, MDH2, NAPG, NCKAP1, NDUFA9, NDUFB6, NDUFS1, NDUFS3, NDUFV2, NECAB1, NFU1, NNT, NSF, OPA1, PCP4L1, PDCD10, PDHB, PDHX, PPP2CA, PRDX3, PRKAR2A, RAB11A, RAB1A, RAB2A, RAD23B, RTN3, RTN4, SLC6A17, SMAP1, SMIM12, SSBP1, SUCLA2, SYT3, TAX1BP1, TOMM5, TWF2, TXNL1, UBE2K, UBE2N, UQCRC2, UQCRFS1, USO1, USP7, VAPB, VPS26B, VPS29
Column: 41467_2023_44343_MOESM3_ESM.xlsx-Table_S13-Unnamed_2
Caption: variants in five genes which significantly associated with extreme longevity upon DR (Supplementary Data **2**)  Supplementary Data

Genes (708): A2M, A4GALT, ABCA6, ABCA7, ABCB1, ABCB5, ABCD4, ABCG2, ABI3, ACAP1, ACBD4, ACKR2, ACP5, ACSF2, ADAM33, ADAMTS10, ADAMTSL2, ADGRG1, ADGRG5, ADGRG6, ADIRF, AEBP1, AGAP6, AGFG2, AK1, AKAP8L, AMT, ANKLE1, ANKRD23, ANKRD37, ANKRD9, ANKS3, ANO2, ANO9, ANXA2R, AOAH, APOBEC3C, APOBEC3D, APOBEC3H, APOD, APOL3, APOLD1, ARAP2, ARHGAP10, ARHGAP33, ARHGAP45, ARHGEF28, ARHGEF5, ARRDC2, ART4, AS3MT, ASCC2, ASIC3, ASTN2, ATG16L2, ATP10D, ATP13A1, ATP1A4, AUP1, AUTS2, BAIAP2L2, BAX, BBC3, BCAM, BCO2, BGN, BHLHE40, BMP4, BNC2, BPIFB4, BRME1, BST2, BTN3A2, BTNL2, BTNL9, C17orf67, C1R, C1S, C1orf87, C21orf58, C5orf46, C6, C7, CA2, CABCOCO1, CARD11, CARMIL2, CASP12, CCDC102A, CCDC154, CCDC17, CCDC24, CCDC81, CCDC88B, CCL28, CCN2, CCN5, CCR4, CCRL2, CCS, CD2, CD247, CD34, CD37, CD3E, CD4, CD40LG, CD69, CD7, CD70, CD72, CD74, CD81, CD8A, CD96, CDC42EP5, CDK10, CDK5RAP3, CDKN1A, CDKN2A, CELF6, CENPT, CEP112, CEP128, CEP131, CEP152, CEP164, CFAP251, CFAP91, CFAP96, CFH, CFHR1, CFI, CHIT1, CHST12, CHST14, CHST7, CHTF18, CIZ1, CLASRP, CLDN15, CLDN5, CLEC14A, CLEC1A, CLEC2B, CLEC2D, CLIC2, CLIC3, CLK1, CLK3, CMKLR1, CMTM3, CNKSR3, COL16A1, COL7A1, COL8A1, COLQ, COPZ2, COXFA4L2, CP, CPEB1, CPO, CPQ, CPS1, CROCC, CRTAP, CRTC2, CSAG1, CSF1, CSRNP1, CST6, CTSW, CXCL9, CXCR4, CYP21A2, CYP3A7, CYP8B1, CYTIP, CYTL1, DCST2, DDB2, DDIT4, DEGS2, DENND1C, DENND6B, DEPP1, DHRS3, DLL1, DLL4, DMPK, DNAH11, DNAJC4, DNAJC5B, DNASE1L3, DNHD1, DOCK2, DPEP1, DPH7, DPP7, DRD4, DTHD1, DTX3, DUSP1, DUSP10, DUSP2, DUSP5, DXO, EBF4, ECHDC2, ECM1, EDA2R, EDN2, EFS, EGFL7, ELOVL7, ENG, ENO2, EOMES, EPHA2, EPHX1, EPOR, EPS8L2, ERAP2, ERBB2, EVA1C, EVC, EVC2, EYA2, EYA4, F2R, FABP1, FAM180A, FAM181B, FAM193B, FAM50A, FBF1, FBLN5, FBXO2, FBXO24, FBXO44, FBXW4, FCGRT, FCRL6, FCSK, FDXR, FGF17, FIGN, FKBP10, FLT1, FLT3LG, FMO2, FMO3, FMOD, FOXD2, FOXP4, FRZB, FST, FXYD5, GAGE10, GAREM2, GAS6, GDF15, GDPD3, GFI1, GGT1, GIMAP5, GNLY, GPNMB, GPR108, GPR146, GPR171, GPR174, GRAMD1C, GRAP2, GSDMB, GSDMD, GSTM2, GTPBP1, GUSB, GZMA, GZMB, GZMH, GZMK, GZMM, H1-3, H2BC18, HAAO, HAUS5, HBA1, HBA2, HBB, HDAC6, HEPH, HES1, HIGD1B, HIGD1C, HLA-B, HMBOX1, HOXD10, HOXD9, HS3ST2, HSBP1L1, HSD17B7, HSF4, HSPB1, HTRA1, ICAM2, IDUA, IER5, IFNG, IFT172, IGFBP7, IGLL5, IKBKB, IKZF3, IL15, IL18, IL21R, IL2RG, IL7R, ILKAP, ING5, INPP5D, INPP5E, INVS, IQCK, IRF2BP2, IRF3, ISLR, ITGA10, ITGA11, ITGAL, ITGB4, ITGBL1, ITK, ITPRID1, ITPRIP, JCHAIN, JUN, JUND, KANK2, KAT2A, KIAA1755, KIF6, KIR2DL3, KIR2DL4, KIR3DL1, KIR3DL2, KLC1, KLF2, KLRB1, KLRD1, KLRF1, L3MBTL4, LAG3, LAMB2, LBX2, LCAT, LCK, LCP2, LEAP2, LGI4, LIG1, LIM2, LLGL2, LMF2, LMO3, LPAR2, LPIN3, LRMDA, LRP1B, LRRC32, LTBP2, LTBP3, LTBP4, LUC7L, LUM, LY9, LYG1, LZTR1, MAF, MAFF, MAP3K6, MAP4K1, MAS1L, MAT1A, MBNL3, MCOLN1, MDC1, MDK, MECOM, METTL25B, MFAP4, MGP, MIB2, MICALL2, MMP2, MMP23B, MMRN2, MORC4, MOV10, MS4A14, MST1, MT1H, MUTYH, MYCBPAP, MYH8, MYO7A, MZF1, NADSYN1, NCAM1, NCKIPSD, NCR3, NDOR1, NDRG1, NEDD9, NEIL1, NENF, NFATC4, NKG7, NLRP1, NLRP3, NMUR1, NOSTRIN, NOTCH4, NOVA1, NOX4, NPDC1, NPIPA1, NPIPB6, NR1H3, NRN1L, NSUN6, NUGGC, NUP210, NXF3, ODAD3, OSBPL7, OXER1, P3H1, PABPC1L, PAN2, PARP10, PARVG, PATL2, PAXX, PBX4, PCDH10, PCDHB14, PCDHB2, PCDHB4, PCDHB7, PCDHB8, PCDHGA7, PCDHGB2, PCED1A, PCOLCE, PCSK4, PDGFD, PDGFRB, PDZD4, PEAR1, PER1, PFDN5, PGAP3, PGF, PGGHG, PGPEP1, PHF1, PHF19, PHF21B, PHF8, PHKG1, PHLDA3, PIDD1, PIEZO1, PLA1A, PLAAT4, PLAC8L1, PLCB3, PLCD1, PLCE1, PLCG1, PLEKHF1, PLEKHH3, PLSCR4, PLXNB2, PML, PNLDC1, PODN, PODNL1, POGLUT3, PON1, POU2AF3, PPEF2, PPFIBP2, PPIL6, PPP1R13L, PPP1R3G, PRDM1, PRDM6, PRELP, PRF1, PRICKLE4, PRKCH, PRKD2, PRKX, PROSER2, PRPH, PRR14, PRSS23, PRSS57, PSTPIP1, PTCHD4, PTDSS2, PTGDS, PTH1R, PTN, PTPRCAP, PTX4, PXDC1, PYHIN1, QPRT, QTRT1, RAB17, RAB3IL1, RABL2A, RADX, RAMP1, RAPGEF3, RARRES2, RASA4B, RASAL3, RASGEF1B, RBM6, RBMS2, RBMS3, RCN3, REEP4, RENBP, RFTN1, RFTN2, RGS1, RHBDF2, RHOC, RHPN1, RIPOR3, RND2, ROBO3, RPS11, RPS27L, RRAS, RUNX2, RUNX3, S100A13, SAFB2, SAMD3, SAP25, SARNP, SARS2, SATB2, SAXO4, SEC31B, SEPTIN1, SEPTIN4, SERP2, SERPING1, SERTAD3, SGF29, SH2D1A, SH2D1B, SH2D2A, SH3TC1, SHARPIN, SHC2, SHISA3, SIGIRR, SIK1, SIX5, SKAP1, SLA2, SLAMF6, SLAMF7, SLC12A4, SLC14A1, SLC15A3, SLC17A9, SLC1A7, SLC22A16, SLC26A6, SLC2A1, SLC2A14, SLC2A3, SLC2A4RG, SLC34A1, SLC35F2, SLC38A5, SLC43A1, SLC52A1, SLC6A12, SLCO2B1, SLCO4A1, SLFN11, SLFN12L, SMAD7, SMCO3, SMG9, SMO, SMOC2, SNAI1, SNRPA, SOD3, SORBS3, SOX13, SOX17, SP140, SPACDR, SPATA18, SPON2, SPRY1, SRARP, STAP2, STARD3, STARD8, STAT2, STC1, STK32B, STXBP4, SUMO4, SYDE1, SYNE3, TAL1, TAMALIN, TAMM41, TBC1D2, TBX19, TBX21, TBX6, TCF21, TCIM, TCIRG1, TCP10L, TDRD10, TFAP2E, TGFB1, TGFB1I1, TGFBR3, TIE1, TIGIT, TIMD4, TINAGL1, TMC8, TMCO4, TMEM109, TMEM140, TMEM161A, TMEM175, TMEM176A, TMEM176B, TMEM44, TNFAIP3, TNFRSF10B, TNFRSF14, TNFRSF4, TNFSF12, TNS2, TNXB, TP53I13, TRAF1, TRAT1, TRIM22, TRIM74, TRMT1, TSEN54, TSNAXIP1, TSPAN19, TTC21A, TTC7A, TUBGCP6, TULP3, TYK2, UAP1L1, UBAP1L, UBC, UCN, UNK, VILL, VWCE, WDR27, WDR54, WDR59, WHRN, WNT6, WTIP, XG, ZAP70, ZBP1, ZBTB20, ZBTB25, ZBTB48, ZCWPW1, ZDHHC11, ZFP36, ZGLP1, ZMAT3, ZNF358, ZNF676, ZNF692
Column: 41467_2023_44343_MOESM3_ESM.xlsx-Table_S13-Unnamed_5
Caption: variants in five genes which significantly associated with extreme longevity upon DR (Supplementary Data **2**)  Supplementary Data

Genes (157): AASS, ABCA2, ABCC4, ADAM10, ANXA7, ARHGAP17, ASPA, ATL3, BAZ1B, C1orf198, CAPZB, CARNS1, CD9, CDC42EP1, CDK5RAP3, CEP135, CERS2, CLIC4, CLN5, CNP, CPNE2, CRYL1, CTPS2, CYB5R2, DDR1, DOCK1, DOCK10, DOCK5, ELMO1, ELOVL1, EML3, EPM2AIP1, EPS15, ERMN, EVI2A, FAM107B, FAM177A1, FGF1, FLNB, FMNL2, FOLH1, FUBP3, GAB1, GABPA, GCA, GCN1, GNG10, GPR37, GRAMD2B, GSN, H1-0, H1-10, H1-3, H1-5, H2AC20, H2AZ2, H2BC18, H6PD, HIP1, HMGN2, HNRNPUL1, HP1BP3, HSPB6, IPO13, IQGAP1, ITGB1, ITPRID2, KDSR, LAMP2, LDB3, LGALS3BP, LIPA, LITAF, LLGL1, LMNA, LPAR1, MBP, MOBP, MOG, MSH2, MTM1, MYO1D, MYO1E, MYO9B, NDRG1, NECAP2, NID1, NINJ2, NOTCH1, NPC1, NUMA1, NUP133, NUP210, OPALIN, PARP4, PCBP4, PDE8A, PGGT1B, PHLDB1, PKN1, PLAAT3, PLEKHB1, PLEKHG3, PLP1, PLXNB3, PMVK, POLR2B, POLR2J, PRKDC, PRPF6, PRPF8, PRR18, PTPDC1, PTTG1IP, PXK, QKI, RBP7, RDX, RELA, RFC2, RHOG, ROCK1, RPA1, RPS6KA4, RRBP1, RTKN, SHMT1, SIRT2, SLC27A1, SLC44A1, SMAD5, SMARCA5, SMC3, SNX29, SORBS3, SOX11, SPTLC1, STAG2, STAT2, STON2, STXBP3, SUN2, THYN1, TJP1, TJP2, TLN1, TMA16, TOP2B, TRIM27, TSPAN8, UBTF, UFL1, UTRN, VCAN, XPO4, XRCC5, ZEB2
Column: 41467_2023_44343_MOESM3_ESM.xlsx-Table_S13-Unnamed_6
Caption: variants in five genes which significantly associated with extreme longevity upon DR (Supplementary Data **2**)  Supplementary Data

Genes (7): CDK5RAP3, H1-3, H2BC18, NDRG1, NUP210, SORBS3, STAT2
Column: 41467_2023_44343_MOESM3_ESM.xlsx-Table_S13-Unnamed_7
Caption: variants in five genes which significantly associated with extreme longevity upon DR (Supplementary Data **2**)  Supplementary Data

Paper: PMC10784588
